Gene lists read by software from the paper's tables and supplementary files (Rummagene). Names were converted to human gene symbols, whatever the organism studied; row order is not kept.

Genes (8): CD14, CD68, HLA-DRA, LILRB1, MAFB, PSAP, SLC7A7, VCAN
Column: 41375_2023_2076_MOESM2_ESM.xlsx-Suppl_Table_S1_Mono_Markers-Unnamed_0
Caption: The datasets and databases used in this manuscript are listed in Supplementary Table **S17**  Supp tables

Genes (70): ACOX2, ADCY9, ADGRF4, AFF4, ARMC8, BRWD1, CD46, CD96, CDADC1, CDC23, CEP152, CHRDL1, CLEC4E, CLK1, CLK4, CREBZF, CRIP3, CTDSP2, DEFB118, E2F2, E2F8, EIF1B, ERAP2, GGH, GRWD1, HBP1, IGF1, IL1RAP, INF2, ING5, KATNAL1, LCE3D, LTC4S, MAGI1, MCMDC2, MKRN1, MVB12B, NDST1, NR2C1, NUP58, ODF2, PIM2, PPP4R3B, PSMC3IP, RELB, RFX1, RHOH, RIT1, SAT1, SCG2, SDR16C5, SGK1, SLC30A1, SLC35F5, SLC4A4, SLCO4C1, SNX5, SPDYE1, SYCP3, TCEAL4, TMEM161B, TMEM242, TMEM79, TNFSF4, TTC39B, TUFT1, TXNIP, WDR33, WHAMM, YPEL5
Column: 41375_2023_2076_MOESM2_ESM.xlsx-Suppl_Table_S13_UNBSU937_UP-SYMBOL
Caption: The datasets and databases used in this manuscript are listed in Supplementary Table **S17**  Supp tables

Genes (36): ATP2B3, C3orf52, CNTNAP4, COBLL1, CR1, CTHRC1, DCSTAMP, DDIT4, DIPK1C, EIF5, ELOVL4, EPHA8, FSTL4, GLT1D1, HBB, HERC3, HSPA8, IFNK, IQUB, LAX1, LY6K, MAT2A, MOBP, MYC, NKX2-3, NR5A1, PDE1A, PHLDA2, PNMA8A, POGLUT2, PSG11, RNF183, SLC16A12, SLPI, SUSD2, ZNF703
Column: 41375_2023_2076_MOESM2_ESM.xlsx-Suppl_Table_S14_UNBSU937_DOWN-SYMBOL
Caption: The datasets and databases used in this manuscript are listed in Supplementary Table **S17**  Supp tables

Genes (7): ACKR2, CENPX, DIO2, DIO3, MAB21L3, UBA7, USE1
Column: 41375_2023_2076_MOESM2_ESM.xlsx-Suppl_Table_S15_TGI-REG-Unnamed_10
Caption: The datasets and databases used in this manuscript are listed in Supplementary Table **S17**  Supp tables

Paper: PMC10776384
